Paper: PMC9528698 (part 29 of 51)
Source: Rummagene, which extracts columns of genes from supplementary tables. Genes are given as human symbols even where the study used another organism, and not in the table's order.

Column: NIHMS1835045-supplement-Supp_table_16.xlsx-control_PKP2-Gene
Genes (609): ABCB8, ABCB9, ABCC2, ABCC4, ABCF1, ABHD12B, ACLY, ACOT2, ACTN1, ADA, ADAMTS17, ADAMTS19, ADAMTS4, ADAMTSL2, ADAT1, ADGRE5, AFAP1, AGBL5, AIMP2, AKR1A1, ALDH18A1, ALDH1A3, ALKBH2, ALKBH4, AMPD2, ANAPC13, ANGPT2, ANGPTL2, APLNR, APOL3, ARFIP2, ARG2, ARHGAP29, ARHGEF2, ARHGEF3, ARHGEF37, ARHGEF40, ARID5A, ARPC5, ARPC5L, ASPHD1, ASPSCR1, ASS1, ATAD3A, ATP1B3, AVIL, AZIN2, BAG2, BAHCC1, BARD1, BBLN, BBOX1, BCAR1, BCAR3, BCL2L14, BCL3, BCL9L, BEND6, BHLHE40, BHLHE41, BIN1, BMP1, BTG1, BZW2, C12orf60, C16orf95, C19orf18, C6orf132, C8orf33, CA1, CA2, CALU, CAMK2G, CAPN5, CATSPERB, CBX1, CCDC34, CCDC8, CCDC97, CCL11, CCL2, CCN4, CD101, CDAN1, CDC42EP1, CDC7, CDK18, CDKN3, CENPO, CERCAM, CERS3, CHD3, CHD4, CHFR, CHRDL2, CHSY1, CIAO1, CIITA, CLDN14, CLIP2, CLP1, CMTM7, CNN2, COA7, COL12A1, COL15A1, COL1A1, COL1A2, COL5A1, COL6A2, COMMD2, COPS6, CPNE5, CPT1C, CREB3L2, CSF1, CSF1R, CSKMT, CSRP1, CSTF2T, CTNS, CTSC, CUEDC1, CXCL1, CXXC5, CYB561, CYFIP2, CYSLTR2, DAB2, DAB2IP, DACT1, DACT3, DAP, DAPK3, DDX18, DDX21, DDX39A, DGKI, DHX33, DNAAF2, DNAH17, DNHD1, DNMT1, DOCK2, DOCK6, DOK1, DRC2, DRG1, E2F5, E4F1, EEIG1, EHD1, EHD2, EIF2B4, EIF2S2, EIF5B, ELANE, ELF4, ELN, ENAH, ENG, ENO1, ENTPD7, EPAS1, EPHB2, ESRRA, ETHE1, ETS1, ETV4, ETV6, EVA1A, F2RL1, FADS1, FAM171A1, FAM227B, FAM50A, FBLIM1, FBXL18, FBXL8, FGF7, FGFR4, FHL3, FHOD1, FICD, FILIP1L, FKBP14, FLNB, FLOT1, FMNL1, FN1, FOSL1, FOXS1, FRMD6, FUOM, G0S2, G6PD, GEM, GFPT1, GLI2, GLIPR2, GLIS2, GLRA1, GMPPB, GNA14, GNAO1, GNL3, GOLGA2, GORAB, GPATCH4, GPC6, GPR157, GPR180, GPR68, GPRC5A, GPX8, GRIK1, GRM5, GUCY1A1, GUCY1B1, GXYLT2, H1-2, HAS1, HDAC1, HDAC7, HEATR3, HEXIM1, HGF, HIC1, HILPDA, HK1, HMBS, HNRNPAB, HOOK2, HSPB8, ICAM1, ID2, ID4, IER3, IER5L, IFT43, IGFBP4, IL1R1, IL4R, INSRR, INSYN2B, IRF1, ISOC1, JAK3, KANK2, KANK3, KCND3, KCNE4, KCNQ1, KCNV2, KCTD10, KDELR3, KIAA1671, KIFC3, KIRREL1, KLF10, KLHL11, KLHL5, KPNA2, KSR1, LAMA4, LDHA, LDHAL6A, LDLR, LEAP2, LGALS2, LHFPL4, LIMK1, LIPG, LMNA, LMOD3, LOXL2, LOXL3, LRP1, LRRC23, LSAMP, LSP1, LYSMD3, MAN2A2, MAP7D1, MARCKSL1, MCFD2, MED8, MEIOC, MICALL2, MIDN, MLX, MMACHC, MOB3A, MPDU1, MPG, MPP7, MRC2, MRGPRF, MROH2B, MSC, MSH6, MTFR1, MTHFD1L, MTHFR, MTSS2, MUS81, MYH1, MYH13, MYH4, MYH6, MYL6, MYOF, MYRFL, NAA40, NAB2, NAMPT, NARS1, NAV1, NCS1, NECAB3, NEK6, NEURL1, NFATC1, NFE2L3, NFKB2, NGF, NGFR, NIBAN2, NID2, NKAPL, NKIRAS1, NLRC4, NMNAT1, NMNAT2, NMT1, NOC2L, NOCT, NOTCH1, NOTCH3, NPPC, NQO1, NR4A3, NRBF2, NRP1, NTAQ1, NTRK1, OAF, OLFM2, OPA3, OPN1SW, ORAI2, OSMR, PALMD, PAM16, PAMR1, PDE10A, PDE7A, PDGFRB, PDIA5, PDLIM7, PDZK1, PECAM1, PGAM1, PGAP6, PGCKA1, PGP, PHF23, PHGDH, PHKG2, PHLDB2, PHLDB3, PIK3C2B, PIM1, PKD1L3, PKD2L2, PKM, PKNOX2, PLA2G2A, PLAC9, PLAT, PLAU, PLAUR, PLCD1, PLCD3, PLCXD3, PLEKHA4, PLEKHA6, PLEKHA8, PLEKHG3, PLEKHG6, PLOD2, PLPP1, PLPPR2, PLXND1, PMEPA1, PML, PNKP, PNO1, POLA2, POLR1C, POLR3D, POR, POU5F1, PPA1, PPARGC1B, PPIL1, PPL, PPP1R11, PPP1R18, PPP1R3B, PPP1R3C, PRICKLE1, PRKACA, PRR5L, PTGES2, PTGFR, PTGIR, PTGIS, PTPA, PTRH1, PTRH2, PUM3, PWWP2A, PYCR1, RAB13, RAB26, RAB29, RAB3D, RABIF, RAI14, RAP2B, RARA, RARRES1, RASL12, RASSF5, RASSF9, REC114, RELB, RERG, REXO4, RGR, RHBDD3, RHCE, RHOBTB2, RNF122, RNF152, RNF212B, RNF24, RNF6, RPLP0, RPS6KA4, RPS6KL1, RRBP1, RTRAF, RUNX1, RWDD1, SAMD1, SAMD11, SBNO2, SCUBE3, SEC61B, SEL1L3, SEPTIN6, SEPTIN9, SERPINE2, SERPINE3, SERTAD4, SH2B3, SH2D2A, SH3BP2, SHC3, SHISA5, SINHCAF, SIRAL1, SLC14A2, SLC16A1, SLC16A2, SLC17A9, SLC18A2, SLC19A3, SLC1A2, SLC24A1, SLC25A25, SLC25A44, SLC2A6, SLC2A9, SLC31A1, SLC38A12, SLC44A3, SLC51A, SLC51B, SLC52A2, SLC5A9, SLC60A1, SLC7A1, SLC7A5, SLFN5, SMC1B, SMG6, SNRNP27, SOX4, SPACA6, SPAG1, SPARC, SPDL1, SPHK1, SPRTN, SRA1, SREBF1, ST3GAL2, ST3GAL5, ST6GAL2, ST8SIA1, STAG3, STARD8, STAT3, STEAP1, STEAP4, STK10, STK40, STPG4, STUM, SURF4, SURF6, SYNE3, SYNJ2, SYNPO, SYT2, TACC2, TACO1, TBL2, TBX18, TBX20, TCHP, TEAD2, TEAD4, TES, TFR2, TGFB1, TGFB3, TGM2, THBS2, TICAM1, TIGAR, TIMM17A, TIMM8B, TKT, TLE2, TLL1, TMEM138, TMEM214, TMEM217, TMEM223, TMEM45A, TNC, TNFAIP6, TNFRSF10D, TNFRSF12A, TNFRSF19, TNFRSF1B, TP53RK, TPM2, TPM4, TRABD, TRIB1, TRIB2, TRIM29, TRIM47, TRIOBP, TRIP10, TSHZ3, TSPAN11, TSPAN33, TUBG1, TWIST2, TXLNA, TXNDC9, TYMP, TYR, UBTD1, UNC5B, UPP1, UQCC4, UQCRFS1, VASN, VASP, VAV2, VCAN, VDR, VMP1, XBP1, YARS1, ZBTB24, ZBTB6, ZC2HC1C, ZC3H12A, ZCCHC24, ZDHHC14, ZFTA, ZNF16, ZNF219, ZNF335, ZNF385A, ZNF668, ZNF70, ZNF786, ZNRF1, ZSWIM4, ZYX

Column: NIHMS1835045-supplement-Supp_table_16.xlsx-control_PVneg-Gene
Genes (1527): A4GALT, AAMP, ABCF3, ABT1, ACAA1, ACADVL, ACAT2, ACE2, ACKR3, ACOT2, ACP2, ACSM5, ACTB, ACTC1, ACTG1, ACTN2, ACVRL1, ADA, ADCY10, ADH1B, ADH5, ADI1, ADIRF, ADM, ADPRHL1, ADRA1A, ADRM1, AGBL1, AGBL5, AGPAT1, AGPAT2, AHSA1, AIFM2, AKAP6, AKR1A1, AKR1B1, AKR1C1, AKR1C3, ALAS1, ALDH2, ALG1L2, ALG2, ALG3, ALKBH2, ALKBH6, ALPK2, AMPD3, ANAPC11, ANAPC13, ANAPC15, ANGPT2, ANGPTL1, ANGPTL2, ANKRD2, ANKRD33B, ANKRD35, ANKRD37, ANO5, ANP32E, ANTKMT, AP1S1, AP2S1, AP5Z1, APEX1, APLNR, APOBEC2, APOE, APRT, AQP7, ARAF, ARF4, ARFIP2, ARFRP1, ARG2, ARHGDIA, ARHGEF38, ARID3A, ARL16, ARL4D, ARL6IP4, ARMCX3, ARMCX5, ARPC1B, ARPC5, ARPC5L, ART3, ASB6, ASIC2, ASPHD1, ATF4, ATF6B, ATG4D, ATP1A2, ATP1B3, ATP2C2, ATP5F1B, ATP5F1D, ATP5IF1, ATP5MC1, ATP5MC2, ATP5MC3, ATP5ME, ATP5MG, ATP5MJ, ATP5MK, ATP5PD, ATP5PF, ATP6AP1, ATP6AP2, ATP6V0B, ATP6V0D1, ATP6V0E1, ATP6V1F, ATP6V1G1, ATRNL1, AUP1, AURKAIP1, AVPI1, AZI2, B3GAT2, B3GNT2, BAG1, BAG5, BAMBI, BANK1, BAX, BBLN, BCAS2, BCKDK, BCO2, BEX3, BHLHE40, BICDL1, BIN1, BIN3, BLOC1S4, BLVRB, BMPER, BMX, BOLA3, BPGM, BRD3OS, BRIX1, BRK1, BRMS1, BSG, BTF3, BTG1, BUD31, BZW1, BZW2, C12orf57, C14orf119, C14orf180, C1QBP, C1QTNF1, C1R, C1S, C3, C6orf47, C8orf33, C8orf88, C9orf78, CACNB2, CADPS, CALHM2, CARD19, CARHSP1, CASQ2, CATSPERB, CAVIN1, CBR1, CBX3, CC2D2B, CCDC107, CCDC178, CCDC192, CCDC73, CCDC85B, CCL11, CCL2, CCNG1, CCSER1, CCT3, CCT5, CCT6A, CCT8, CD151, CD164, CD248, CD2BP2, CD63, CD82, CDC26, CDC37, CDC42EP1, CDC42EP2, CDC42EP4, CDH18, CDH20, CDH4, CDIPT, CDK18, CDK2, CDK2AP2, CDK4, CEBPB, CEBPD, CELF4, CENPO, CENPT, CENPX, CERS2, CERS3, CFD, CFL1, CFL2, CHAC2, CHAMP1, CHCHD1, CHCHD10, CHCHD2, CHCHD5, CHI3L1, CHI3L2, CHMP2A, CHMP3, CHRM2, CIAO2B, CKAP4, CKM, CKMT2, CLEC12A, CLIC1, CLIC5, CLNK, CLPP, CLTB, CNBD2, CNN2, CNPPD1, CNTN3, CNTNAP5, COA3, COA4, COCH, COL23A1, COL6A2, COMMD2, COMMD8, COMTD1, COPS6, COPS8, COPS9, COQ10A, COQ10B, COQ3, CORO1B, CORO6, COX4I1, COX5A, COX5B, COX6B1, COX7A2, COX7B, COX7C, COXFA4, COXFA4L2, CREB3, CSDC2, CSF1, CSKMT, CSRP1, CSTF2T, CTNNA3, CTNND2, CTSC, CTSL, CUEDC2, CUTA, CWC15, CWC25, CXCL1, CYB561A3, CYB5R1, CYC1, CYCS, CYGB, CYP4X1, CYP4Z1, CYSLTR2, DAPK3, DARS2, DAXX, DAZAP2, DBI, DCBLD1, DCC, DCDC1, DCXR, DDA1, DDAH2, DDIT3, DDOST, DDT, DDX18, DDX20, DDX39A, DEGS1, DGKG, DHPS, DHRS3, DHRS7, DIAPH3, DMAC2, DMC1, DNAAF2, DNAH17, DNAJB9, DNAJC19, DNAJC8, DNHD1, DNPEP, DNPH1, DOHH, DOK1, DPAGT1, DPCD, DPF3, DPH3, DPM2, DPP10, DPP7, DPY19L2, DRAP1, DRC11, DTNA, DUS3L, DXO, DYNLT2, DYNLT3, EBNA1BP2, ECM1, EDF1, EDNRB, EEF1B2, EEF2, EFCAB10, EFCAB3, EFNA1, EHD2, EID1, EIF1, EIF1AX, EIF1B, EIF2B4, EIF2S2, EIF3D, EIF3G, EIF3I, EIF3K, EIF4A1, EIF4A2, EIF4A3, EIF5A, EIF5B, ELANE, ELOC, ELP5, EMC10, EMC6, EMC7, EMD, EMILIN1, EMP3, ENO1, ENO3, ENY2, EPHX1, ERAL1, ERBB4, ERGIC3, ERH, ERP29, ESRRA, ESRRB, ESRRG, ESYT1, F10, F3, FADS1, FADS3, FAIM2, FAM107A, FAM162B, FAM174C, FAM32A, FAM50A, FANCD2, FARSA, FASN, FASTKD4, FAU, FBLIM1, FBXL15, FBXO40, FGF10, FGF12, FGFR4, FHIP1A, FHL3, FHOD3, FIBP, FILIP1L, FIS1, FITM2, FKBP14, FKBP7, FLAD1, FLT3, FLYWCH2, FMN2, FMNL1, FNDC4, FRMD5, FSD2, FTH1, FTL, FTSJ3, FUCA2, FUOM, FYB2, FYRD1, G0S2, G6PC3, G6PD, GADD45B, GADD45GIP1, GALK1, GALNT17, GAPDH, GAS1, GAS2L1, GBE1, GCNT2, GDE1, GET3, GFER, GFUS, GGT5, GHITM, GMPPB, GNB2, GNL3, GOLGA7, GOT1, GPAA1, GPANK1, GPATCH4, GPC1, GPKOW, GPN3, GPR75-ASB3, GPS2, GPX3, GPX4, GPX8, GRAMD1B, GREB1L, GRHPR, GRIK1, GRIK2, GRIN3A, GRINA, GRM8, GRN, GRTP1, GSPT2, GSS, GSTK1, GSTO1, GSTP1, GTF2A2, GTF2F1, GTF3A, GTF3C6, GUCD1, GUK1, H1-0, H2AJ, H2AZ1, H3-3B, HACD1, HACL2, HAND2, HAX1, HDAC1, HDHD3, HEPHL1, HES1, HEXIM1, HEY2, HIC1, HIGD1B, HINT1, HINT2, HMBS, HMG20B, HMGN3, HMOX2, HNRNPA0, HNRNPA1, HNRNPH2, HNRNPK, HOOK2, HPR, HS6ST3, HSBP1, HSD11B1, HSD17B10, HSF1, HSPA13, HSPB3, HSPB6, HSPB7, HTATIP2, HYAL2, ID3, IDH2, IDH3B, IDH3G, IDI1, IFIT5, IFITM2, IFITM3, IFRD2, IGFBP4, IKBIP, IKBKG, IL18, IL18R1, ILF2, IMP3, IMP4, IMPDH2, INSIG1, INSYN2B, IRF2BPL, IRX3, ISG20, ISOC1, ISOC2, ISYNA1, ITGA5, ITGA7, ITPRID1, JAGN1, JMJD6, JMJD8, JPH2, JRKL, JTB, JUP, KANK3, KAT5, KAZN, KBTBD4, KCNB1, KCNE4, KCNIP4, KCNQ1, KCNV2, KCTD5, KGD4, KLF10, KLHL31, KNG1, KPNA2, KRT10, LAMC2, LAMTOR1, LAMTOR4, LAMTOR5, LAPTM4A, LARP6, LDB3, LDHA, LDHB, LETM1, LGALS2, LHFPL4, LIPG, LMF2, LPAR6, LRCH4, LRIF1, LRP1B, LRP4, LRPAP1, LRRC39, LRRC9, LRRIQ1, LRRTM3, LSM1, LSM10, LSM2, LSM3, LSM4, LSM5, LSM8, LTBR, LYG2, LYSMD2, LYSMD3, M6PR, MAD2L1BP, MAD2L2, MAF1, MAGEF1, MAGEH1, MAGOH, MAOA, MAP1LC3A, MAP1LC3B, MAP3K19, MAP7D1, MAPK4, MAPKAPK3, MARCKSL1, MAT2A, MCFD2, MCRS1, MDH2, MED11, MED19, MED22, MED31, MED8, MED9, MEIOC, MFAP2, MGAT2, MGST1, MID1IP1, MIEN1, MIS18A, MLF2, MLIP, MLST8, MLX, MMD, MMP14, MOB3A, MOB4, MOCS1, MORF4L2, MPDU1, MPG, MPP3, MPST, MRFAP1L1, MRGPRF, MROH2B, MRPL14, MRPL15, MRPL18, MRPL2, MRPL20, MRPL21, MRPL24, MRPL27, MRPL28, MRPL32, MRPL34, MRPL36, MRPL4, MRPL41, MRPL44, MRPL50, MRPL51, MRPL54, MRPL55, MRPS10, MRPS12, MRPS14, MRPS15, MRPS18A, MRPS18B, MRPS18C, MRPS21, MRPS22, MRPS26, MRPS34, MRPS7, MRTO4, MS4A13, MSC, MSMO1, MT-ATP6, MT-CO1, MT-CO2, MT-CO3, MT-CYB, MT-ND1, MT-ND2, MT-ND4, MT-ND5, MT-ND6, MT1E, MT1M, MT1X, MT2A, MTA2, MTCH1, MTCP1, MTLN, MTMR7, MTUS2, MTX1, MUS81, MUTYH, MYBPC3, MYDGF, MYG1, MYH14, MYH6, MYH7, MYL3, MYL6, MYL7, MYL9, MYLK3, MYO18B, MYOCD, MYOM2, MYOM3, MYOZ2, MYPN, MYRFL, MZT1, NAA20, NAB2, NACA, NAPA, NAPRT, NARS1, NAT9, NAXE, NCBP2, NCBP2AS2, NCSTN, NDRG2, NDRG4, NDUFA1, NDUFA12, NDUFA2, NDUFA3, NDUFA6, NDUFAB1, NDUFAF3, NDUFAF4, NDUFAF8, NDUFB1, NDUFB10, NDUFB2, NDUFB3, NDUFB4, NDUFB6, NDUFB9, NDUFS2, NDUFS3, NDUFS5, NDUFS6, NDUFS7, NDUFS8, NDUFV1, NEBL, NECAB3, NECTIN2, NELFE, NEU1, NEURL1, NFE2L3, NFKBIA, NFKBIB, NFYB, NGF, NHP2, NIFK, NIM1K, NINJ1, NIP7, NIT2, NKAPL, NKIRAS2, NLRC4, NME3, NMNAT2, NMRAL1, NMRK2, NOB1, NOC2L, NOCT, NOL7, NOLC1, NOP10, NOP16, NOVA1, NPEPL1, NPPC, NPTX2, NQO1, NR1H2, NR2C2AP, NRAP, NRBF2, NT5C, NTMT1, NUBP2, NUDCD2, NUDT16, NUDT16L1, NUDT8, NUPR1, NXT1, OAZ2, ODF2, OLFML3, ORMDL1, ORMDL2, OST4, OSTC, OSTM1, OTUB1, OXA1L, OXLD1, P3H1, P4HA3, PA2G4, PABPC1, PANK1, PAPPA2, PARP2, PBDC1, PCBP1, PCBP3, PCDH18, PCIF1, PCNA, PCOLCE, PCYOX1, PDCD5, PDE6C, PDGFRB, PDHB, PDP2, PDZD11, PDZK1, PEBP4, PEX16, PEX39, PEX5L, PFDN2, PFDN5, PFDN6, PFKFB2, PFN1, PGAM1, PGAM2, PGCKA1, PGD, PGF, PGK1, PGRMC1, PHB1, PHB2, PHETA2, PHF1, PHF23, PHF5A, PHGDH, PHKG2, PIGH, PIH1D1, PIM3, PIN1, PINLYP, PIP4P1, PIP4P2, PIP5K1B, PKM, PKP2, PLA2G2A, PLAC9, PLAU, PLAUR, PLEKHJ1, PLEKHO1, PLET1, PLIN2, PLIN5, PLN, PLP2, PLPBP, PLPPR2, PLXND1, PMM1, PMVK, PNKD, PNKP, PNMA1, PNN, PNRC1, PNRC2, POLA2, POLD2, POLD4, POLDIP2, POLE3, POLR1C, POLR1F, POLR1H, POLR2B, POLR2C, POLR2E, POLR2G, POLR2J, POLR2K, POLR2L, POLR2M, POMP, POP4, POP7, POPDC2, POR, POU2F3, PPA1, PPARG, PPARGC1B, PPCS, PPFIA3, PPIA, PPIB, PPIF, PPL, PPM1G, PPM1L, PPP1CA, PPP1R11, PPP1R14C, PPP1R18, PPP1R3C, PPP4C, PQBP1, PRADC1, PRB2, PRDX1, PRDX3, PRDX4, PREB, PRELID1, PRKAA1, PRKAG1, PRMT1, PRPF31, PRR13, PRSS48, PRXL2C, PSMA4, PSMA7, PSMB3, PSMB5, PSMB6, PSMC3, PSMC4, PSMC5, PSMD2, PSMD3, PSMD7, PSMD8, PSME1, PSME2, PSMG1, PTGES, PTGES2, PTGIR, PTMA, PTMS, PTP4A3, PTPRO, PTPRS, PUF60, PYURF, QTRT1, R3HDML, RAB11A, RAB13, RAB34, RAB5IF, RABAC1, RABGGTB, RABIF, RACK1, RAD1, RAD23A, RALYL, RAMP1, RAN, RANBP1, RANGRF, RARRES1, RARRES2, RASD1, RASSF9, RBM20, RBM24, RBM3, RBM42, RBM8A, RBP1, RBP5, RCC1, RCN1, RDH14, REDIC1, REEP1, RGR, RGS6, RHBDD2, RHBDD3, RHOG, RHOT2, RIC3, RILP, RING1, RIPOR3, RNASE4, RNASEH2C, RNF126, RNF181, RNF207, RNF212B, RNF5, RNF6, RNF7, ROMO1, RPL10, RPL10A, RPL11, RPL12, RPL13, RPL13A, RPL14, RPL15, RPL18, RPL19, RPL21, RPL22L1, RPL23, RPL23A, RPL24, RPL27, RPL27A, RPL29, RPL3, RPL31, RPL34, RPL35, RPL35A, RPL36AL, RPL37A, RPL3L, RPL4, RPL41, RPL5, RPL6, RPL7, RPL7A, RPL8, RPLP0, RPLP1, RPLP2, RPP25, RPP25L, RPS11, RPS12, RPS13, RPS14, RPS15, RPS15A, RPS16, RPS17, RPS18, RPS19, RPS19BP1, RPS2, RPS20, RPS21, RPS23, RPS24, RPS25, RPS26, RPS27, RPS27A, RPS28, RPS29, RPS3, RPS3A, RPS4X, RPS5, RPS6, RPS6KB2, RPS6KL1, RPS7, RPS8, RPS9, RPSA, RRAD, RRAGA, RRP9, RSL1D1, RTL8A, RTRAF, RUVBL1, RWDD1, RXFP1, RYR2, S100A11, S100A16, S100A4, S100A6, S1PR3, SAP18, SAT2, SBDS, SC5D, SCAMP3, SCAND1, SCD, SCN5A, SCNM1, SCOC, SCPEP1, SCRN2, SCUBE3, SCYL1, SDF2, SDHAF1, SDR39U1, SEC61B, SEC61G, SELENBP1, SELENOK, SELENOM, SELENOP, SELENOS, SELENOT, SEPHS2, SEPTIN9, SERF2, SERHL2, SERP1, SERPINE3, SERPING1, SERPINH1, SERTAD1, SERTAD3, SET, SF3A2, SF3B2, SF3B5, SF3B6, SGK1, SH3BGRL3, SH3GL2, SH3RF2, SHISA3, SHISA5, SHKBP1, SHMT1, SIGIRR, SIGMAR1, SIRT6, SIRT7, SIVA1, SKP1, SLC14A2, SLC16A1, SLC17A9, SLC18A2, SLC19A3, SLC1A2, SLC1A5, SLC25A3, SLC25A4, SLC25A5, SLC25A6, SLC26A5, SLC2A6, SLC35A2, SLC35A4, SLC35B1, SLC35B2, SLC35C1, SLC35F1, SLC38A2, SLC38A4, SLC38A7, SLC39A1, SLC39A7, SLC3A2, SLC41A1, SLC47A1, SLC4A3, SLC51A, SLC52A2, SLC5A9, SLC60A1, SLC66A1, SLC6A6, SLC75A1, SLC7A6, SLC7A6OS, SLFNL1, SMC1B, SMDT1, SMIM10, SMIM15, SMIM30, SMPD1, SMYD1, SNAPC2, SNAPIN, SNRNP27, SNRPA, SNRPB, SNRPB2, SNRPC, SNRPD1, SNRPD2, SNRPE, SNRPG, SNRPN, SNU13, SNX17, SOCS1, SORBS2, SPAG17, SPAG7, SPCS1, SPCS2, SPDYE2, SPDYE2B, SPDYE5, SPEG, SPHKAP, SPOCK3, SPRTN, SPSB2, SPSB3, SQSTM1, SRA1, SREBF1, SRI, SRL, SRM, SRP14, SRSF2, SRSF3, SSB, SSNA1, SSR2, SSR4, SSU72, ST3GAL5, STARD8, STIP1, STK16, STK33, STOML2, STRAP, STUB1, STUM, STX10, SUMF2, SUMO1, SUMO3, SUN2, SUOX, SUPT4H1, SURF1, SURF4, SURF6, SWSAP1, SYF2, SYN3, SYNC, SYNPR, SYPL1, SYT2, TAC4, TACO1, TAF13, TAF6L, TAF7, TALDO1, TAX1BP3, TBCB, TBCC, TBX2, TBX20, TC2N, TCAP, TCEAL1, TCEAL4, TCEAL8, TCEAL9, TCF21, TCF24, TCF7, TCIRG1, TCP1, TECRL, TEX30, TGFB1, TGFB1I1, THAP7, THOC6, THYN1, TICAM1, TIGAR, TIMCC, TIMM13, TIMM17A, TIMM17B, TIMM29, TIMM44, TIMM50, TIMM8B, TIMP1, TIMP3, TINAGL1, TINCR, TINF2, TKT, TLE2, TLNRD1, TM2D2, TM2D3, TM4SF1, TMA7, TMC4, TMC7, TMED1, TMED2, TMED9, TMEM100, TMEM101, TMEM11, TMEM115, TMEM120A, TMEM126B, TMEM138, TMEM147, TMEM150A, TMEM150C, TMEM160, TMEM167B, TMEM176A, TMEM176B, TMEM179B, TMEM208, TMEM222, TMEM223, TMEM258, TMEM266, TMEM38B, TMEM47, TMEM60, TMEM64, TMEM70, TMEM9B, TMSB4X, TMUB1, TMX1, TNFAIP6, TNFRSF12A, TNFRSF1A, TNNT2, TOB1, TOB2, TOE1, TOM1, TOMM22, TOMM40, TOX2, TP53I11, TP53RK, TPBG, TPGS1, TPI1, TPM2, TPMT, TPRA1, TPRKB, TRABD, TRAPPC2L, TRAPPC3, TRAPPC4, TRDN, TRIB1, TRIM29, TRIM47, TRIM54, TRIM62, TRIM63, TRIP10, TRIR, TRMT1, TRMT10C, TRMT112, TRMT2A, TRPM3, TRPT1, TSBP1, TSKU, TSN, TSR2, TSSC4, TTN, TUBA1B, TUBB, TUBB4B, TUBG1, TUFM, TXN2, TXNDC17, TXNDC9, TXNRD1, TYMS, TZMP1, UBA52, UBALD1, UBL5, UBQLN2, UBXN1, UBXN11, UCK1, UFC1, ULK3, UNC5D, UPP1, UQCC3, UQCC4, UQCR10, UQCRB, UQCRC1, UQCRFS1, UQCRH, UQCRQ, URM1, UROD, USF1, USHBP1, USP1, USP39, USP5, USP50, UTP11, UTP3, UXT, VASN, VASP, VCP, VDAC1, VDAC2, VEGFD, VMA12, VPS28, VWC2, VWCE, VXN, WDR46, WDR55, WDR77, XBP1, XIRP1, XIRP2, XKR4, XPO5, XTBD1, YBX1, YIF1A, YIPF2, YIPF3, YIPF5, YKT6, ZBTB6, ZC3H12A, ZFAND2B, ZFP36, ZFTA, ZFTRAF1, ZNF20, ZNF22, ZNF230, ZNF260, ZNF281, ZNF385A, ZNF385B, ZNF428, ZNF480, ZNF513, ZNF565, ZNF593, ZNF600, ZNF622, ZNF668, ZNF669, ZNF7, ZNF771, ZNF830, ZNF845, ZNF852, ZNRD2, ZPR1, ZYX

Column: NIHMS1835045-supplement-Supp_table_16.xlsx-control_RBM20-Gene
Genes (694): A4GALT, ABT1, ACAT2, ACE2, ACP2, ACTG1, ACTN1, ACVRL1, ADA, ADAMTS19, ADCY5, ADH1B, ADM, ADPRHL1, ADRA1A, AGBL1, AGBL5, AGPAT2, AIFM2, AKAP6, AKR1A1, AKR1C1, AKR1C3, ALG1L2, ALG2, ALG3, ALS2CL, AMPD3, ANAPC15, ANGPTL2, ANKRD2, ANKRD33B, ANO5, AP1S3, AP5Z1, APLNR, APOBEC2, APOE, AQP7, ART3, ASS1, ATP1B3, ATP5MC2, ATP5MG, ATP5MK, ATP6V0D1, ATP6V1C2, ATP6V1F, ATP6V1G1, AURKAIP1, BANK1, BBLN, BCAS2, BICDL1, BIN1, BIN3, BLVRB, BMPER, BMX, BOLA3, BRIX1, C11orf24, C16orf95, C3, C7, C8orf33, C8orf34, CACNA2D3, CACNB2, CAMK1, CAPZB, CATSPERB, CCBE1, CCDC12, CCDC178, CCDC192, CCDC200, CCL11, CCL2, CD248, CD36, CD82, CDC42EP1, CDC42EP2, CDC42EP4, CDH18, CDK18, CEP85, CERS3, CERS4, CES2, CHCHD10, CHCHD5, CHI3L2, CHRDL2, CHRM2, CHTF8, CKAP4, CKM, CKMT2, CLEC12A, CNTN3, CNTNAP2, COA3, COL15A1, COL6A1, COL6A2, COL9A3, COQ10A, COQ3, COX5A, COX5B, COX6A2, COX7C, CPVL, CS, CSF1, CSF1R, CSKMT, CSRP1, CSRP3, CTNNA3, CTSC, CXCL1, CXCL12, CYC1, CYCS, CYFIP2, CYGB, CYSLTR2, DAP, DAXX, DAZAP2, DCXR, DDIT3, DDOST, DDX20, DDX39A, DEGS1, DEPTOR, DLK1, DMAC2, DNAAF2, DNHD1, DNMT1, DNPEP, DOCK2, DPP10, DPP6, DPY19L2, DRC11, DTNA, EDC3, EDNRB, EFCAB3, EFNA5, EHD2, EIF4A1, ELANE, EMC10, EMC6, EMILIN1, EPHA6, EPHB1, ERBB4, ESRRA, ESRRB, EVA1A, F3, FADS1, FAIM2, FAM184A, FASN, FBLIM1, FGF10, FGF12, FGF7, FGFR4, FHIP1A, FITM2, FLNB, FMNL1, FRMD6, FSHR, FYB2, G0S2, G6PC3, G6PD, GCNT2, GFRA1, GGT5, GJA1, GMPPB, GNAO1, GNG7, GOT1, GPAT3, GPC5, GPR156, GPX3, GRID2, GRINA, GSS, GTF2F1, GTF2IRD1, H1-0, HACD1, HACL2, HDAC1, HDHD3, HES1, HEXIM1, HIC1, HIGD1B, HMBS, HOOK2, HSPB3, HSPB7, HTATIP2, ICAM1, ID2, IDH2, IDH3B, IDI1, IFIT3, IFRD2, IGDCC4, IGFBP4, IL15RA, IL18R1, IMP3, IMP4, INSYN2B, IRAK2, IRF1, IRX3, ISCA2, ISG20, ISOC1, ITGA7, ITPRID1, JPH2, KANK2, KANK3, KAZN, KBTBD4, KCNE4, KCNMB1, KCNQ1, KCTD10, KLHL25, KLHL31, LAMA4, LAMC2, LAMTOR4, LARP6, LDB3, LDLR, LGALS2, LINGO2, LIPG, LRCH4, LRGUK, LRP4, LRRC23, LRRC39, LRRIQ1, LRRTM3, LRTM1, LSAMP, LSM1, LSM10, LSM3, LSM4, LSP1, LYSMD2, LYSMD3, MAD2L2, MAOA, MAP3K19, MAPK4, MAPKAPK3, MARCKSL1, MCFD2, MCRIP2, MCRS1, MCTP2, MED29, MED9, MELTF, MFN2, MGAT2, MGST1, MIDN, MIEN1, MIS18A, MLIP, MLST8, MLX, MMD, MOB3A, MOCS1, MPDU1, MPP7, MRGPRF, MROH2B, MRPL14, MRPL34, MRPL47, MRPS10, MRPS18B, MSC, MT-ATP6, MT-CO1, MT-CO2, MT-CO3, MT-CYB, MT-ND1, MT-ND2, MT-ND3, MT-ND4, MT-ND5, MT-ND6, MT1M, MT1X, MTA2, MTSS2, MTUS2, MYBPC3, MYC, MYH13, MYH14, MYH4, MYH6, MYH7, MYL3, MYL6, MYL9, MYO10, MYO7A, MYOCD, MYOM2, MYOM3, MZT1, NABP1, NAV3, NDRG2, NDRG4, NDUFA1, NDUFA6, NDUFAF4, NDUFB1, NDUFB3, NDUFB6, NDUFB9, NDUFS3, NDUFS6, NEBL, NELFE, NEU1, NEURL1, NEURL1B, NFE2L3, NFU1, NGF, NID2, NIFK, NIM1K, NLGN1, NLRC4, NMNAT2, NMRK2, NOB1, NOP10, NOP16, NOTCH1, NOVA1, NPPC, NQO1, NRAP, NTRK2, NXN, NXT1, OAZ2, OPA3, ORMDL2, OSTM1, OTUB1, OXA1L, PAK1IP1, PAM16, PCBP3, PCDH18, PCDH7, PDE10A, PDE1C, PDGFRB, PECAM1, PFDN2, PFKFB2, PGD, PGF, PHF5A, PHGDH, PHKG2, PIAS4, PIGH, PIK3C2B, PIP5K1B, PIR, PKM, PKP2, PLAC9, PLAG1, PLAT, PLAU, PLCXD3, PLEKHG3, PLEKHG6, PLEKHO1, PLET1, PLIN5, PLN, PLPP7, PLS1, PLXND1, PMVK, PNO1, PNRC1, POLA2, POLD2, POLR2K, POP4, POR, POU2F3, PPARG, PPARGC1B, PPL, PPP1R3C, PPP4C, PRICKLE1, PRICKLE3, PRXL2C, PSMA4, PSMB3, PSMC3, PSMC4, PTGES, PTGES2, PTGIR, PTGIS, PTMA, PTP4A3, PTPA, R3HDML, RAB11FIP4, RAB13, RAB26, RAD23A, RALYL, RAMP1, RARRES1, RASD1, RASL12, RBM20, RBM8A, RBP1, RBX1, REEP1, RET, RGR, RHBDD2, RHBDD3, RHOJ, RIC3, RILP, RIPOR3, RNF212B, RNF24, RNF5, RNF6, RPL13A, RPL21, RPL23, RPL23A, RPL27, RPL27A, RPL31, RPL34, RPL38, RPL3L, RPL4, RPL6, RPL7, RPLP0, RPLP2, RPS15A, RPS16, RPS17, RPS18, RPS20, RPS23, RPS25, RPS27A, RPS5, RPS6, RPS6KL1, RPS7, RPUSD4, RSL1D1, RTRAF, RXRG, RYR2, S1PR3, SAT2, SCAMP3, SCD, SCN5A, SDC3, SEC61B, SELENBP1, SELENOK, SELENOS, SEMA4B, SEPTIN9, SERHL2, SERPINE3, SF3A2, SGK1, SH3BGRL3, SH3GL2, SH3PXD2A, SH3PXD2B, SH3RF2, SHANK2, SHC3, SHISA5, SHMT1, SLC16A12, SLC19A3, SLC1A2, SLC25A20, SLC25A25, SLC25A5, SLC25A6, SLC2A3, SLC2A6, SLC2A9, SLC35B2, SLC35F2, SLC38A4, SLC4A3, SLC51B, SLC5A9, SLC6A6, SLC7A1, SLC7A6, SLCO2B1, SMC1B, SMDT1, SMG6, SMIM10, SMIM15, SMPX, SMYD1, SNAI2, SNAP47, SNRPD2, SNRPE, SNRPG, SNTG1, SNU13, SNX19, SOCS1, SOX9, SPDYE1, SPDYE2, SPDYE2B, SPDYE5, SPHKAP, SPOCK3, SPSB2, SRA1, SREBF1, SRL, SRM, SRPX, SSR2, ST3GAL2, ST3GAL4, ST3GAL5, STARD8, STIP1, STK10, STK40, STUM, SURF4, SUSD1, SYN2, SYNPO, SYT2, TACC2, TAF6L, TC2N, TCEAL9, TCF24, TECRL, TENM2, TENM3, TFRC, TGFB1I1, TICAM1, TIGAR, TIMM17A, TIMM17B, TIMM44, TIMM50, TIMM8B, TLE2, TLL1, TLNRD1, TM4SF1, TMA7, TMED1, TMEM100, TMEM147, TMEM150C, TMEM176A, TMEM208, TMEM258, TMEM51, TMEM60, TMX1, TNFAIP6, TNFRSF12A, TNFRSF19, TNFRSF1A, TNFSF14, TNNC1, TNNT2, TOB1, TOMM22, TOX2, TP53I11, TPM2, TPMT, TRDN, TRIM29, TRIM47, TRIM62, TRIM63, TRMT10A, TRPT1, TSPAN11, TTN, TUBA1B, TUBG1, TXNRD1, TYMP, UBTD1, UPP1, UQCR10, UQCRB, UQCRFS1, UQCRH, UQCRQ, UROD, UTP11, VASN, VASP, VBP1, VMA12, VWC2, VWCE, WDR1, WDR17, WDR77, XIRP1, XIRP2, XPO5, YARS1, YIPF2, YJU2, ZFAND2B, ZGRF1, ZNF22, ZNF281, ZNF385A, ZNF385B, ZNF593, ZNF622, ZNF668, ZNF77, ZYX
